Gene lists read by software from the paper's tables and supplementary files (Rummagene). Names were converted to human gene symbols, whatever the organism studied; row order is not kept.

Genes (5): ACE2, BCR, ITIH4, MDM2, S100P
Column: main.nxml-Table_3-System

Paper: PMC11381751
